Paper: PMC9005929
Gene lists read by software from the paper's tables and supplementary files (Rummagene). Names were converted to human gene symbols, whatever the organism studied; row order is not kept.

Column: CTM2-12-e808-s003.xlsx-Table_S2-Unnamed_1
Caption: 162 patients were included in the analysis. A workflow chart is presented in Figure **S1**  Supplemental Table S1. Baseline clinical characteristics of 162 DLBCL patients. Supplementary Table S2. The variant and individual‐level information of 283 genes in 162 patients. Supplementary Table S3. One hundred and sixty‐four genetic alterations of PIM1 gene in 46 mutant DLBCL patients. Supplemental Table S4. Functional impact of PIM1 mutations encoding protein kinases. Supplementary Table S5. Co‐occurrence and mutually exclusive interaction analyses based on the top 50 most frequently mutated genes. Supplementary Table S6. Overview of hot‐spot genes included in important signalling pathways in DLBCL. Supplementary Table S7. Clinical Characteristics of Patients based on PIM1 Status. Supplementary Table S8. Prognostic Factors affecting OS of DLBCL. Supplementary Table S9. RNA‐seq analysis: list of 427 differentially expressed genes from comparison of PIM1 mutant and wild‐type DLBCL patients. Supplementary Table S10. Seventy‐two items of the Gene Ontology enrichment analysis. Supplementary Table S11. Results of univariate and multivariate Cox regression analyses based on the cluster 1–5 genes. Supplementary Table S12. Risk score of each patient in the training DLBCL cohort (n = 107). Supplementary Table S13. Risk score of each patient in the validation DLBCL cohort (n = 928)  Click here for additional data file
Genes (227): TSHZ3, NOD1, BTNL8, POU2F2, GAREM1, RNF10, CD47, TLN2, H1-3, ARID1B, SLC1A1, TMEM270, NEU4, OSBPL3, DNMT3A, MCL1, DDX3X, KMT2D, RSBN1, PTEN, LGALS9, FUT6, TMEM184A, ECE2, MYD88, MYO18A, DNAI1, SOBP, TBL1XR1, RCL1, LILRA2, PRDM1, FLOT2, CREB3, B2M, TP53, PRG4, ZNF785, FAR2, CEP164, MYC, SETD1B, CD70, NOTCH2, MEF2B, FBN3, EZH2, NUMBL, MYBPC3, LYN, SETDB1, CILP2, TNFSF9, CD28, CXCR4, DHX40, FLNC, SBSN, B3GNT7, NFKB1, ITPKB, LILRA1, TP73, IRX3, TNFSF18, HOXA3, LILRA6, ZFAT, PDCD1, CCND3, FLG2, FOXP3, ZNF343, H2AC17, ITPR3, H1-2, ROBO2, SEMA6D, BCL6, CD274, MSL2, WNT10B, SHMT1, CLIP3, CDKN2A, PTPN23, LAG3, GRIN2D, TIGIT, SIPA1L3, MYO15A, ZNF608, UGT1A1, ICOSLG, TNFAIP3, ZNF814, RFTN1, DTX1, IDH1, FGL1, ADCK2, JAK2, EP300, TNFSF14, TMEM63A, H1-4, BCL10, CELSR2, KIT, CD80, STAT6, LRP1B, IGSF3, GLIS3, NT5E, ANKRD11, LAMC3, PAX5, UBE3B, TCHH, TNFRSF14, ARID1A, TP63, PRKCB, BTG2, MYOM2, NFKB2, ETV6, MYLK2, SPMAP2, MFHAS1, FAS, NHSL1, JAK3, CREBBP, PLD2, DMXL1, MAP1A, KLF2, FZD10, HAVCR2, ADAP1, SPTBN1, SIRPA, RRM2, APOBEC3F, STAT3, SPEN, ATR, PIM1, POU4F3, ID3, TMSB4X, REM1, ACTB, KDM5A, NES, KPNB1, APOBEC3C, SCRIB, MPDZ, FAM47C, PRKCD, NBEAL2, CALR, ZAP70, TSR1, GABBR1, CRHBP, GNA13, CD86, ZNF646, CPEB2, NOVA2, BRAF, SGK1, TRAF2, REC8, ADORA2A, CD276, TRIB3, TRIM56, ABCA7, BTK, TNXB, CD79B, TET2, SRGAP3, IRF4, SETD5, CACNA1I, SOCS1, OR10A2, NOTCH1, TRAF5, GRIA1, CDC42BPB, EBF1, CIITA, PTPN1, TNFRSF4, PDGFRB, EPPK1, ACTG1, ROBO1, KLHL14, BCL11A, TNFRSF9, FOXO1, TNFRSF18, BIRC6, MPEG1, ENTREP3, PLCG2, DUSP2, CD58, DGKZ, CARD11, ZFP36L1, KMT2C, BCL2, MRC2, PDCD1LG2, FAM186A, MTCL1, RREB1, BTG1

Column: CTM2-12-e808-s003.xlsx-Table_S5-Supplementary_Table_S5_Co-occurrence_and_mutually_exclusive_interaction_analyses_based_on_the_top_50_most_frequently_mutated_genes; CTM2-12-e808-s003.xlsx-Table_S5-Unnamed_1
Genes (50): NES, TCHH, CARD11, IGSF3, PTPN23, TBL1XR1, KMT2C, BTG1, FOXO1, TP53, MTCL1, ARID1A, B2M, KMT2D, STAT6, BTG2, H1-4, SETD1B, FLG2, ZNF646, MYOM2, NHSL1, TNFAIP3, LRP1B, TLN2, CEP164, TNXB, ENTREP3, EPPK1, SIPA1L3, CPEB2, LAMC3, CELSR2, MAP1A, MYO18A, MPEG1, DUSP2, MYD88, SCRIB, DTX1, CD79B, MPDZ, TMSB4X, ITPR3, FBN3, ITPKB, LILRA1, PIM1, SPEN, ANKRD11

Column: CTM2-12-e808-s003.xlsx-Table_S6-Supplementary_Table_S6_Overview_of_hot-spot_genes_included_in_important_signaling_pathways_in_DLBCL
Genes (24): FOXO1, CD58, CARD11, CIITA, TNFAIP3, CREBBP, STAT6, TNFRSF14, NOTCH1, BCL2, EP300, MEF2B, TCF3, ITPKB, SGK1, SOCS1, B2M, NOTCH2, CD79B, MYD88, STAT3, ID3, TP53, MYC

Column: CTM2-12-e808-s003.xlsx-Table_S9-Supplementary_Table_S9_RNA-seq_analysis_list_of_427_differentially_expressed_genes_from_comparison_of_PIM1_mutant_and_wild-type_DLBCL_patients
Genes (259): CSRNP3, POU5F1B, PSORS1C1, OR13A1, CLDN18, PHOX2B, KIR2DL1, HMX3, TTLL11, IL13RA2, CPLX2, MOG, FBN2, STAR, KCNJ1, IL11, TFF2, SHC3, IGSF10, GKN1, PSORS1C2, MYBL1, NPHS1, PTGS2, ADAMTSL2, GPX2, SLC6A3, CFAP20DC, INHBA, IGL, IL1B, ERVV-1, TNFRSF8, ADTRP, HMSD, SYT16, PI3, PRDM13, ZNF320, ADGRB2, TREM1, CREG2, GJB5, TRPA1, MMP8, MSGN1, IL23R, PTGDR, CST6, LGALS7B, UMODL1, BCAS1, TM4SF20, GPR82, PNMA6A, CABLES1, NLRP14, SIX4, CFAP91, CXCL3, PSCA, S100P, FCRLB, CX3CR1, FEZ1, IGLL1, ADPRHL1, PIEZO2, RASL10B, CCL20, FAM216B, CCL17, RSPH14, MINDY4, P2RY14, CNNM1, PAX2, GKN2, KCNK1, BMP2, MMP10, NSG1, SPINK1, BCAN, CYP2C8, NTM, SLC9C2, RPS6KA6, GFI1B, TRIM15, DKKL1, WNT9A, WASF3, KLHL14, ALOXE3, UTS2B, RBP2, CECR2, ART3, CXCL8, C9orf57, G0S2, DPP6, NXF3, NCR2, CXCL1, SEZ6L, GCNT3, PTHLH, STXBP6, SDS, YBX2, LGALS4, SLC5A5, PPP1R2B, COL4A3, RAPGEF4, LSAMP, PNMA8A, VSNL1, CLDN4, UCN2, DNAJC6, CADPS, FAM133A, FRAS1, GPR55, CFHR1, EHHADH, KIR3DL2, CYB5R2, WIF1, CCDC187, ISX, ALPK2, REG4, CPA2, HCAR2, ADGRG2, CST4, POU5F1, CFAP57, RASL11A, EYA4, MMP3, ORM1, TSPAN1, CDHR3, MAB21L4, GRIA3, PLP1, SHISA3, HAVCR1, CCL21, ELAVL4, NGEF, CLDN3, LZTS1, FAM177B, PAPPA, ENTHD1, PXDNL, HAP1, DOK7, CNTNAP1, HNF1B, SERPINB10, CLEC4G, VSIG2, IL22RA2, SPMIP3, TMPRSS6, TKTL1, CPA6, KRT14, PROK2, SORCS1, SYNDIG1, CRB3, USP44, CHST8, CLDN16, GABRB2, PNPLA3, HEMGN, CLEC4C, BOLA2B, GNAZ, CSF3, PCDH9, TRPV6, STC1, TP53AIP1, EGF, FDCSP, SLC4A5, KRT80, MUC5AC, NRG1, INKA1, TSPOAP1, DCDC2, MUCL3, SLC26A9, MUC6, UPK3A, FOXJ1, ABCA9, RASGRP4, SLC12A8, GRB7, C8orf89, ACTN2, APBA2, KRT7, NIBAN3, KLHL33, GABBR2, ZNF208, FRMPD3, SDR16C5, MAT1A, CRLF2, CD40LG, C7orf57, CTSK, ERAS, CACNA1E, EFR3B, COL10A1, AICDA, GABRG3, TRNP1, VSIG1, BTBD16, ABCG8, NYAP2, CDH17, NOTUM, CSF2, CXCL5, TRPV1, GPR25, KBTBD12, MAB21L1, PARM1, CFAP54, PACSIN1, HLF, FCAMR, CYP39A1, CCN2, KCNK10, CRYM, SLIT1, CR1L, NR5A1, OSM, NEURL1

Column: CTM2-12-e808-s003.xlsx-Table_S11-Supplementary_Table_S11_Results_of_univariate_and_multivariate_Cox_regression_analyses_based_on_the_cluster_1-5_genes
Genes (10): NTM, KRT80, P2RY14, CXCL5, HCAR2, BMP2, CSF3, CXCL3, OSM, CX3CR1
